Paper: PMC7078146
Source: Rummagene, which extracts columns of genes from supplementary tables. Genes are given as human symbols even where the study used another organism, and not in the table's order.

Column: 439_2019_2105_MOESM1_ESM.docx-0-gene
Caption: Supplementary material 1 (DOCX 2970 kb)
Genes (42): AGFG1, AHNAK2, CDH12, CEP120, CEP350, CNIH2, CPM, CRY1, CSPG4, DACT2, DCST2, DNAH14, EEF1AKMT3, EEF1B2, FAM20A, FZD9, IGSF21, KIAA1549, KNTC1, KRT10, LAMB2, LRP5, MCF2L, MDGA1, MYO1A, PHF7, PI16, PPHLN1, PPP1R37, RAPGEFL1, RIN1, RXFP1, SCNN1D, SLC7A6, SOX4, SPINK5, SYNE2, TBX18, TGM7, TMEM25, TRIM50, VAPB
